Paper: PMC8205111
Gene lists read by software from the paper's tables and supplementary files (Rummagene). Names were converted to human gene symbols, whatever the organism studied; row order is not kept.

Column: Data_Sheet_1.docx-1-KO_name
Caption: variations (Zhong et al., 2017). Twenty-two DAPs involved in signal transduction mechanisms were identified (**Supplementary Table 1**)  Click here for additional data file
Genes (12): ACAA1, APEX1, CAT, G6PD, GSR, HACL1, HMGCL, IDH1, NUDT7, PEX14, PGD, SOD1
